Paper: PMC12501213
Source: Rummagene, which extracts columns of genes from supplementary tables. Genes are given as human symbols even where the study used another organism, and not in the table's order.

Column: 41419_2025_8036_MOESM1_ESM.pdf-6-Gene
Genes (29): KIF14 NUF2 BIRC7 AURKA DLGAP5 PBK MEIOB PDGFB CCNB1 MKI67 TOP2A ASPM FSD1 KIF4B CYP26B1 CDC25C ANKLE1 PLK1 LIF BIRC3 ESPL1 IL1B KIF18B MEIOC EGF CCNA2 IGF1 SGO1 CDCA3

Column: 41419_2025_8036_MOESM1_ESM.pdf-7-PRC1
Genes (32): SACK1D UBE2C SPAG5 KIF23 PSRC1 CDCA2 CEP55 KIF22 BIRC5 CCNA1 CDC20 PIMREG CDCA5 KIF2C NDC80 SPC24 MYBL2 SPC25 CENPA PDE3A STAG3 NEK2 KIF4A CDC25A CDCA8 USP44 MSX1 KIFC1 TPX2 RACGAP1 BUB1B NCAPG

Column: 41419_2025_8036_MOESM1_ESM.pdf-8-CCNB2
Genes (31): BMP7 NUSAP1 DAZL TRIP13 KIF15 SKA3 P3H4 CENPF AURKB CENPE TTK CAV2 MIS18BP1 RAD51 BUB1B-PAK6 TACC3 LRRCC1 FBXO43 CDK1 ANLN KIF11 OIP5 PDGFRB BORA RAD54L SGO2 CIT SYCP2 SMC2 PTTG1 DMC1

Column: 41419_2025_8036_MOESM1_ESM.pdf-9-Gene
Genes (14): FBXO5 CCNE1 CCNA2 CDKN1C CCND1 CDKN2A CDKN2C CDKN2B CCNA1 CCND3 CDKN1B CDKN1A MYC CCNE2

Column: 41419_2025_8036_MOESM1_ESM.pdf-11-Transcription_factor
Genes (8): E2F2 E2F8 E2F3 TFDP1 E2F4 E2F7 E2F1 E2F6

Column: 41419_2025_8036_MOESM1_ESM.pdf-12-Antibody_against
Genes (10): FOXM1 FBXO5 MAP2K5 SOX10 ZEB1 DUSP4 MITF TCEAL1 ZEB2 MAPK7
